Paper: PMC6657420 (part 3 of 7)
Gene lists read by software from the paper's tables and supplementary files (Rummagene). Names were converted to human gene symbols, whatever the organism studied; row order is not kept.

Column: Table_1.xlsx-HNSC_mut-Gene
Genes (158): HUWE1, FAT3, ASXL3, CTNND2, USH2A, SLIT2, HFM1, NSD1, NPAP1, PEG3, FAT2, AKAP9, SPATA31D1, PIK3CA, CUBN, LRP2, NFE2L2, DPP10, MACF1, SEMA5A, NBAS, BRWD3, CTNNA2, HERC1, LAMA4, TP53, ZFHX4, MAP1A, HRNR, CREBBP, PPFIA2, LRP1B, NBPF10, GRM1, DNAH8, DNAH3, DNAH5, FCGBP, TENM1, MUC4, ATR, DNAH7, COL22A1, PKHD1, RUNX1T1, ZNF804A, RYR3, RYR2, LAMA1, VCAN, KALRN, DSCAM, HERC2, PAPPA2, NLRP12, RNF213, ZNF804B, EP300, ANK2, COL11A1, DMD, ROS1, CDH9, TPTE, RYR1, FAM135B, RP1, KMT2D, GRIN2B, DCHS2, CSMD3, RELN, TMEM132D, PKHD1L1, CDKN2A, VPS13B, LTBP1, APOB, CNTNAP2, AJUBA, MDGA2, DNAH9, MUC5B, COL6A6, ADCY2, FMN2, AHNAK, NOTCH1, ZNF99, PRDM9, UNC13C, ZNF208, MYCBP2, CSMD1, CUX1, AHNAK2, SVEP1, PLXNB2, SYNE2, DOP1A, MAGEC1, ADGRG4, DCC, SI, MYH8, LAMA2, SYNE1, DNAH11, NAV3, RIMS2, EPB41L3, ABCA13, ZNF536, MUC17, POTEC, NBPF1, CASP8, PLXNA1, KCNT2, MGAM, SPTA1, PCDH11X, ASPM, FBN2, VPS13C, DST, PLEC, CD163, COL14A1, TTN, ATRX, MUC16, MDN1, MROH2B, FLG, PCLO, SORCS1, CDH10, ERICH3, KMT2C, FAT4, PTPRT, PCDH15, LRP1, GRIN2A, LRRK2, OBSCN, SCN1A, ADGRV1, LRRC4C, ERBB4, BIRC6, NRXN1, CELSR2, FAT1, NEB, THSD7A, XIRP2

Column: Table_1.xlsx-HNSC_amp-Gene
Genes (249): DMAC1, RYK, VPS8, PIGU, RSRC1, RCE1, LSG1, ACAD9, PPP1CA, HLTF, FNTA, ADIPOR2, YES1, ATP6V1H, VAPA, CPNE1, ATG3, WASHC5, RBM4, ICE1, TESK1, POLR2K, SF3B2, ELOC, ANAPC15, ACTL6A, RAB1B, EBAG9, MRPL48, DCUN1D1, ARHGEF39, ARAP1, MISO1, KCNMB3, ASH2L, KPNA4, KIF3B, BPNT2, DPP3, TGS1, GRK7, RNF121, DIPK2A, ZBTB35, MRPS28, TRIP13, MED10, MRPL13, CLPTM1L, PPFIA1, PIK3R4, PRKCI, CCDC14, GMPS, FANCG, TPCN2, ANO1, LTO1, INPPL1, RAB12, INTS4, SNRPB2, OTULIN, DNAJB11, UBA5, KIF24, RIOX2, RPP25L, DCAF12, BAG4, SEC61G, PLPP5, RMDN1, FASTKD3, ZFAND1, PIK3CB, C5orf22, TBL1XR1, IFT80, CLTA, MTDH, TFDP2, CLPB, KDM2A, GOLGB1, XXYLT1, NSMAF, CEP76, RBM48, KMT5B, TERF1, SMURF1, TAF2, KAT6A, RHNO1, ARL13B, MAGEF1, CCT6A, DCAF13, CEP192, NSD3, RAB2A, CCND1, CIP2A, EEFSEC, PDCD10, MRPS30, MKKS, PPP6R3, FAM91A1, HGH1, PLEKHA2, LAPTM4B, TM2D2, ORC5, ABCC5, RIC1, COPS7A, C2CD3, STK3, MGME1, AP2M1, DAP, COPS5, DHFR2, PTDSS1, ALG8, RIDA, IGHMBP2, LSM1, PDRG1, RAD52, TMEM41A, ECT2, CEP63, ARMC8, CREB3, RNMT, LACTB2, SLC25A36, ABHD10, DNAJC13, ACAP2, RIMOC1, PTPN2, NARS2, NAPG, GALT, ARL6, UBE2R2, NDUFB9, HOOK3, CDC37L1, RPN1, FYTTD1, DERL1, PPP1R2, LANCL2, PHC3, U2SURP, AFG3L2, PIK3CA, MRPL15, MTERF3, TOP1MT, BRIX1, C8orf76, BRF2, NDUFB4, WDR70, POLR3F, CEP70, LY6K, MTERF1, EHHADH, AK3, RSF1, MSL2, NDUFAF6, TOPBP1, DHCR7, CCT5, ATR, EXT1, MRPL36, PLGRKT, PRKAA1, PTK2, TYW2, GTPBP10, ABCF3, CHRAC1, IKBKB, MRPL3, EMC2, UBE2V2, COPB2, KRIT1, NUMA1, DHX36, NMD3, SPICE1, RRS1, ATP6V1C1, RELT, KDM4C, MYNN, PCCB, ARMC10, MAPRE1, DLG1, TFRC, RANBP6, TMEM267, RNF13, FCHSD2, CYRIB, CDK5RAP1, ASTE1, EIF3H, EDEM2, GFM1, ERLIN2, AAR2, COMMD2, RALY, METTL4, ZBED8L, ZNF148, CD9, CMSS1, ARMC1, EIF2A, EXOSC4, SENP2, GPAT4, ATN1, C11orf24, BIRC2, MRPL21, B4GALT4, CLDND1, GET4, DNAJC2, CTTN, ZNF622, TLN1, MLF1, NSMCE2

Column: Table_1.xlsx-HNSC_del-Gene
Genes (272): ATXN7, DENND4C, N4BP2L2, NFRKB, DCUN1D5, UVRAG, MCPH1, TMEM126A, NPM1, ZNF236, ITM2B, DDX41, KCTD9, ANKRD49, TNKS, ELP6, DMAC1, UBE2E1, MED4, NISCH, ACOX3, PACRGL, PIK3C3, SLBP, PLGRKT, ARAP1, MIPEP, TUSC1, SHB, DDX10, DHRS12, KIAA1191, ARHGEF12, SMAD2, HEMK1, CDADC1, RYBP, ACO1, SMAD4, SIK3, NAT1, KIAA1143, MBD2, ZNF407, ARHGAP32, KIF24, SUCLG2, ACAD8, CEP164, WDR82, CNOT6, TPGS2, JRKL, CAST, DCPS, KLHL9, BUD13, ELP2, PARP4, COG3, TMEM135, MICU2, AMOTL1, RNF138, WDR1, C3orf38, PUM3, TSKU, RPRD1A, NARS2, TIMM21, BIN3, TAF1D, DCAF10, ELF1, UBE2R2, PHLPP1, NKAPD1, MPHOSPH8, BLOC1S4, ACAA1, SEC13, ZNF197, MED28, SLC25A26, BCL2, CWC15, SCAP, TOMM5, VWA8, CAAP1, PAK1, RNF4, TSHZ1, CCDC25, TXNL1, SMARCA2, POLD3, DLAT, ANKRD42, DCAF12, PROSER1, CDKN2A, NKIRAS1, FCHSD2, ARK2N, TCAIM, CCDC174, ZW10, FBXL5, UHRF2, RELCH, ASAH1, UFSP2, HAUS3, FOCAD, MBP, SLMAP, HACL1, FBXW11, THAP12, PDS5B, TTI2, MTMR2, MTMR9, PARD3, ARL6IP5, CLPB, CXXC1, ANKRD28, FDX1, ATP9B, CWF19L2, TRIM35, SNAPC3, COA4, MTUS1, ENTPD4, FBXL17, COG6, DYM, SEC11C, TAMM41, APLP2, BTD, C18orf32, ATP5F1A, C2CD3, ERI1, RSF1, NDUFB6, CLN8, RPP25L, MED17, SETD2, ACTR8, RANBP6, USPL1, SUGT1, ACAT1, LETM1, KCTD6, PINX1, TMEM128, APTX, ADD1, HIGD1A, SPRYD7, CHORDC1, ZBTB44, THUMPD3, AZI2, FBXW7, LRCH1, CDKN2B, MELK, HIKESHI, EI24, AGPAT5, SETD5, EED, PIGN, RAB28, PAN3, XPO4, PANX1, FHIP2B, CYB561D2, ANAPC4, PSIP1, CDC37L1, CHMP2B, ACER3, ALG5, HAUS6, RAB5A, NGLY1, ARPC4, RNF38, PCM1, FAM193A, FOXP1, GRHPR, PTGR3, APEH, PPP2R2A, TMX3, NELFA, ELAC1, WRN, LARS2, CHMP7, WDR7, RDX, LMAN1, POFUT3, ALG9, SARAF, CLASP2, TDRD3, TMEM161B, ATG7, CLNS1A, KIAA1328, INTS9, GTF2E2, BRD10, CEP57, ATP5MG, RIC1, ARCN1, SNX19, PRCP, RBM7, KCTD21, MTRF1, RAF1, CD274, RCL1, CASP4, ATP6V1B2, CCNH, DENND6A, SHQ1, IFT74, AASDHPPT, TOP2B, CRBN, ZCCHC7, BIRC2, TRIM13, STT3A, ZNF202, GORASP1, DCTN6, ZCCHC4, MRPL48, ALG8, TMEM123, ARIH2, TAPT1, CLTA, ERICH1, JAK2, APPL1, FECH, EMSY, CDC42SE2, AK3, INTS10, TMEM129, ARHGEF39

Column: Table_1.xlsx-KIRC_mut-Gene
Genes (9): VHL, MUC16, MTOR, PBRM1, KDM5C, TTN, BAP1, MUC4, SETD2

Column: Table_1.xlsx-KIRC_amp-Gene
Genes (7): ZBED8, MAPK9, LARS1, ERGIC1, DDX41, MRPL22, PHYKPL

Column: Table_1.xlsx-KIRC_del-Gene
Genes (53): SETD2, PDHB, OXNAD1, PXK, NEK4, CHMP2B, ENTPD3, ACTR8, ARF4, UBP1, RPP14, ARL8B, FYCO1, ANKRD28, TRAK1, RYBP, VDAC3, TBP, CAND2, CCAR2, ERC2, CHMP7, TASOR, ACKR2, TOP2B, CCDC25, CMTM6, PSMD6, SCAF8, TMF1, EXOSC7, THUMPD3, ALS2CL, DHX30, PDE12, APEH, PRKCD, MITF, SRGAP3, SUCLG2, AZI2, BAP1, ABHD5, ALAS1, SLC25A26, SHQ1, UBXN8, ASH2L, MKRN2, C3orf38, TRNT1, TBC1D23, STT3B

Column: Table_1.xlsx-KIRP_mut-Gene
Genes (20): TVP23C, FAT1, SRCAP, MUC4, OBSCN, MUC2, CUBN, NF2, TTN, SETD2, KMT2D, MUC5B, BLTP1, MUC16, MET, HNRNPM, KMT2C, ZNF598, NEFH, ZNF814

Column: Table_1.xlsx-KIRP_amp-Gene
Genes (57): AHR, ORC5, CCDC40, MOSPD3, RUNDC3B, IRF5, ACTR3B, ARF5, SKAP2, CDR2, ATXN7L1, ANKRD7, SDHAF3, ALKBH4, EXOC4, AMZ2, TMEM243, CYBC1, RBM48, BCKDK, GTF2IRD2, BCAP29, LMBR1, AGFG2, CRCP, PARP12, POM121, FZD1, CFAP69, ABHD11, CAPZA2, EIF2AK1, COA1, AKAP1, POT1, CRPPA, FLYWCH1, ANKRD40, ABCF2, ARL4A, ALDOA, ZC3HC1, BBS9, IFRD1, PCLO, CASP2, EME1, ALG1, CYREN, TMEM248, TSC2, ANAPC11, ACHE, SEPTIN7, METTL2A, LCMT1, ADCK2

Column: Table_1.xlsx-KIRP_del-Gene
Genes (31): BSDC1, SUPT16H, LIMK2, PITHD1, DFFA, OSGEP, ARHGEF10L, RRAGA, AGPAT3, THRAP3, RTL10, YTHDF2, DRG1, BCR, PPM1F, KLHL9, GPHN, ARFGAP3, CEP76, KIAA1328, RERE, ARK2N, YY1, CCT8, BAG5, ATP9B, TOX4, SEH1L, ATXN10, HBS1L, CEP104

Column: Table_1.xlsx-LAML_mut-Gene
Genes (11): IDH2, RUNX1, IDH1, TP53, TET2, FLT3, NPM1, NRAS, CEBPA, WT1, DNMT3A

Column: Table_1.xlsx-LGG_mut-Gene
Genes (11): ATRX, TP53, CIC, TTN, PIK3CA, NOTCH1, NF1, FUBP1, MUC16, IDH1, EGFR

Column: Table_1.xlsx-LGG_amp-Gene
Genes (39): ZC3H3, EIF3B, RFC2, RNF216, COPG2, GTPBP10, DNAJB6, LUC7L2, TMEM209, BET1, CASP2, ORC5, PSPH, ZSCAN25, METTL2B, CRCP, AP4M1, HUS1, CCT6A, RBM28, MOSPD3, ING3, DNAJC2, PUS7, CYREN, LRWD1, NUP205, ARPC1A, TYW1, LSM8, DBF4, EIF2AK1, PUF60, GCC1, EIF3H, ABCF2, KRIT1, TATDN1, MKRN1

Column: Table_1.xlsx-LGG_del-Gene
Genes (242): PRDM2, TUBGCP3, SLC35F1, NRDC, TDRD3, CNN3, GYS1, BAG5, ACAT2, AKIP1, ZSCAN22, MED4, FHIP1B, GFRA1, ACADM, CNIH1, PEX14, B4GALT2, GRIK5, BEND7, BCCIP, MLLT3, TRAPPC2B, SMG9, TBP, TWNK, FKRP, ZNF235, SLC35G1, ARID1A, NAT10, ZNF787, GTPBP4, EXOSC10, MOB3C, CNNM2, PPP4R3A, DMPK, EID2, PSIP1, ZNF470, MICU1, ZNF875, ZNF260, FBXO46, A1BG, FOXJ3, VTA1, ANKRD27, SDHAF1, ATAD1, MRPS31, CENPS, ZNF461, STXBP3, BMS1, PARK7, CLPTM1, AKT2, CDC37L1, DNAJC8, TSG101, VAMP3, SPACA6, PLGRKT, ITPKC, ZNF350, N4BP2L2, CCDC9, ACTN4, C10orf88, NPHP4, R3HCC1L, MINDY3, PNMA1, OSBPL5, GPATCH1, CEP104, CCDC106, COX16, INTS6, ACTMAP, STAM, ZNF180, PDSS1, PANK1, ARFIP2, PPP5C, VSIG10L, DHRS3, ZBED5, C1orf174, RTL6, GARRE1, CIC, RAB11FIP2, DDOST, EIF4G3, FAF1, PSMC4, CAPZB, LRRC47, NUP58, INA, GPALPP1, ZSCAN5A, DNAAF3, DMAC1, DNAJC11, WDR89, MED6, UGGT2, GRID1, DIP2C, PHYHIPL, PPP2R2D, RPP30, CADM4, ISOC2, BLVRB, TOMM40, ACADSB, ATP5F1C, EGLN2, CINP, NAP1L4, DIS3, USP48, AGL, CNOT3, NUDT19, ERG28, CDHR1, EFCAB7, AKT1S1, CEBPG, RBM26, ASAP3, CCDC18, EIF2S1, ZNF345, OPA3, CD58, RRAGA, PCID2, TRIM68, ZNF408, ST3GAL3, PGAP2, USPL1, UFM1, GLRX5, EMC10, ZNF45, COG3, ALKBH1, ZIK1, ASB13, ZMIZ1, ANKRD16, KDM4C, PHRF1, SCLY, TET1, XPNPEP1, ABCD3, AP2S1, GEMIN7, FIZ1, MICU2, KLHL9, MORN4, GRAMD1A, SLC2A5, CAPNS1, PLAA, CDC123, NUP43, COX6B1, CLCC1, WDR3, UBE4B, ZNF248, ZNF195, ANKRD13C, ZFP30, AGTRAP, DMAC2, WASF2, WASHC2C, NRDE2, DCAF5, ADGRA1, PPFIBP2, GDI2, COQ8B, ZNF225, MRPS12, ZNF224, GLDC, PRMT3, SFR1, SUGT1, ADPRS, MINPP1, H6PD, ARHGEF1, C19orf47, RMND1, NSUN6, ARL14EP, BLOC1S3, APTX, MARK3, ZNF761, CSTF2T, ZNF331, SUPT5H, PROSER3, DCLRE1A, EIF2B2, ALG14, INPP5B, ZNF544, VTI1A, B9D2, GRWD1, DYRK1B, BCAT2, BCL2L12, ZNF155, PSMD8, C11orf58, ZUP1, POLR1G, FAAP24, ADO, PDCD2, COQ6, CDC14A, IPO5, AKR7A2

Column: Table_1.xlsx-LIHC_mut-Gene
Genes (76): CSMD1, XIRP2, USH2A, GLI2, COL6A6, SYNE1, BIRC6, KMT2C, AHNAK2, ADGRV1, DNAH9, ARID1A, PTPN13, RP1, CUBN, APOB, DNAH1, DNAH10, FBN2, MUC2, LRRIQ1, TTN, TRPA1, UNC79, SDK1, MUC16, NBEA, NEB, PRKDC, WDR87, DMD, DNAH5, SYNE2, FAT3, CACNA1E, SPTA1, HTT, CSMD3, CTNNB1, HMCN1, DNAH8, PKHD1L1, KMT2D, VCAN, LRP2, DCHS2, PCLO, LRP1, ABCA13, FLG, UNC80, DYNC2H1, OBSCN, CHL1, DNAH6, FRAS1, FBN1, FREM2, RYR2, DNAH7, HERC2, PTPRQ, ZNF469, LAMA1, BAP1, RB1, LRP1B, ABCA4, HYDIN, PCDH15, ALMS1, GCN1, FAT2, TP53, RYR3, ALB

Column: Table_1.xlsx-LIHC_amp-Gene
Genes (294): SF3B4, HEATR1, ATAD2, NUP133, MTDH, CANT1, ATP6V1H, SMYD3, DAP3, CYRIB, H3-3B, ATP6V1C1, FAM91A1, DDX42, BLOC1S5, RNF187, NDUFAF6, FNTA, SUCO, UTP25, MEA1, TRAPPC9, ANP32E, KIAA1586, ZSWIM1, ARMC1, XPO5, ENTREP3, INTS3, BPNT1, TGS1, TARBP1, LAPTM4B, METTL23, POLH, USF1, EXOC7, ATF6B, DHX35, RRP36, SIRT7, MRPS10, ADAR, FASTKD3, MTERF3, CDYL, ANGEL2, E2F1, CBFA2T2, AARS2, GMEB2, RAD21, THEM6, SACK1H, RPL7, GGH, THEM4, ACBD6, RIOK1, TOMM40L, HDGF, SMG8, LTAP1, NTPCR, COIL, CEP95, CD46, CHMP4C, PRIM2, MRPS28, STX6, SSR1, UBE2T, NOL11, NUDCD3, UBE2V1, RIPK2, GBA1, MED30, MDM4, EIF4A3, TUBD1, B4GALT3, EBAG9, PIGU, PIGC, INTS8, C6orf62, TMEM65, DSTYK, ZBTB7B, TBCD, CPQ, SNAPIN, AZIN1, RAB4A, PHF20L1, ARV1, CERS2, LYPLA1, FRS3, CSE1L, RB1CC1, RAD1, ABT1, SNRPE, VMP1, DERL1, RAB3GAP2, COA6, COP1, GPATCH2, PRKDC, NFYA, TRIM37, NBN, BIVM, RALGAPB, ARHGEF11, PYGO2, DDX59, ABHD13, RBM34, EIF3H, PAIP1, TSEN15, MPC2, SPIDR, NAXE, METTL18, ARFGAP1, PABPC1, TMTC4, MED20, KDM5B, LYRM4, PI4KB, WASHC5, CPNE3, POGZ, GRB2, RAB2A, INTS7, VIRMA, PPP1R11, CUL9, CSNK1D, SMG7, CCHCR1, WDR26, PEX2, APH1A, KIFAP3, ADSS2, GTF2H4, ANKRD40, STK3, MAF1, MAPKAPK2, DUSP12, TRAM1, EEF1D, PPP2R5A, IPO9, SNX27, ZFAND3, BLZF1, MAPK14, SLC29A1, SWT1, GPS1, ARPC5, TEAD3, BRPF3, DEK, UBE2Q1, RAD54B, CDC5L, TMEM94, WRNIP1, RAE1, CDKAL1, ENSA, DSCC1, FAM20B, VPS45, IRF2BP2, GGPS1, DNAH14, ZBTB41, TRIM27, CENPL, CHCHD7, YY1AP1, AIDA, B3GALNT2, RO60, NUF2, HEATR6, CEP131, TRIP13, ARHGEF7, BPNT2, NTAQ1, TMEM9, RBIS, PMF1, COX6C, ILF2, TMEM14B, PSMB4, LEMD2, UBR5, YTHDF3, AHCTF1, DROSHA, ZNF572, GGA3, SOX13, GTPBP2, ABCF1, DDX27, TMCO1, TJAP1, NSMCE2, TCEA1, RPRD2, CCT5, MRPL9, CLTC, PTDSS1, ODR4, CUL4A, CDC42SE1, DNAJC3, IPO5, CHTOP, CCDC47, NVL, SRP9, EPRS1, C6orf89, CREB3L4, LPGAT1, METTL13, FN3KRP, PRPF3, ADIPOR1, ABL2, OSBPL2, AMZ2, NDUFB9, SUPT4H1, NOL7, PSMD4, ZNF623, NPLOC4, RCOR3, NHERF1, GON4L, EIF2D, LMNA, CNIH4, CACYBP, POGK, FOXK2, MED10, ACBD3, STAU2, EFNA4, FLVCR1, CHRAC1, ARFGEF1, NUP85, RAD51C, MSTO1, ZKSCAN3, COPA, CKS1B, COX11, ZNF318, UBE2V2, CLK2, HAX1, MRPS23, OTUD6B, MAD2L1BP, UBE2O, WDR45B, UTP18, NUCKS1, MTNAP1, MYBL2, CCDC137

Column: Table_1.xlsx-LIHC_del-Gene
Genes (502): GPBP1L1, WDR89, ATP7B, YY1, DNAJC3, DNAJA2, C6orf120, SIAH1, TIMM21, INTS10, IST1, ATPAF2, FAM120B, ZMYM6, BFAR, WRN, N4BP2L2, FPGT, VDAC3, MAPK1IP1L, GOPC, MCM3AP, EIF2S1, NCOR1, EFCAB14, RAB11B, DNAJB14, NRAS, SLC39A14, AKTIP, ACSL1, PCGF6, ETFDH, ECD, NUS1, ERI1, VPS26B, MICU2, PREP, NDFIP2, DLC1, CLN5, EIF4E, CYP4V2, STX8, CDC42, GSR, POFUT3, PHKB, MTRF1, MRFAP1, POLR3D, TYW3, UFM1, GPALPP1, RBM26, ALG5, SHOC2, TNK1, CDADC1, SHLD2, FNTA, CCNC, GNAQ, MBD1, CNOT7, TTC4, AP3M2, BLTP1, ACADVL, MTF1, EMC1, DNAJC11, CGRRF1, TRMT5, NAT1, FXR2, RPAP2, CBR4, SH2D4A, MARK3, ZNF561, HAUS6, EMC8, ELAC2, VTI1B, ESD, BTRC, ANKRD17, VAV2, KLHL2, DDX20, PRMT9, FTO, PIBF1, FYRD1, SNX14, ERLIN2, ARL2BP, LONP2, RB1, RANBP6, C9orf78, AFDN, EXOSC6, NDEL1, LARP7, ATP6V0D1, SETDB2, POLR2B, ITFG1, RNF19B, UBXN8, HAPSTR1, DDX47, FNDC3A, DCAF5, DHDDS, COPS4, SENP6, KPNA6, DIS3, CLN8, IFT74, IBTK, CTNS, NUDT9, NKAPD1, LNX2, UBR4, FUCA2, MTO1, PEX14, MPRIP, LRCH1, ALKBH5, BAG5, MANBA, CHURC1, HBS1L, LRBA, USP16, COG8, NT5C2, RAB28, SETD3, CLUH, CEP43, ZBTB4, TACC1, FAM120AOS, CSDE1, LRRC41, CCDC25, CHMP7, MTAP, TMTC4, MTOR, TYK2, ICMT, GOLGA7, F11, MCPH1, AP1G1, ATP6V1B2, GRSF1, HINT3, STXBP3, CHUK, HLCS, MTUS1, SMC5, SRP72, CDC40, STRAP, STX7, NUP50, KIF1C, BNIP3L, CYP2U1, ALPK1, PTK2B, CYLD, AASDH, CCAR2, DRG2, ABCD4, CYB5D1, BAG4, EPN2, SRSF4, TOM1L2, ATG5, UBL3, GPAT4, HOOK3, RABEP1, DNAJC8, RNF170, QNG1, EPS15, TPT1, COG6, INTS6, NCBP3, GINM1, MED23, ABHD13, CLDN23, MED4, MRPL18, TRAPPC10, C1orf174, ZSWIM7, PPM1A, ARFIP1, EIF4ENIF1, SCAF4, EIF5, TECPR2, FAM193A, CLEC16A, GNG10, MAP1LC3B, RAD23B, RANBP3, WWP2, PCNX1, VTI1A, ANAPC10, GLE1, ORC4, POLE3, FBXO30, RAB40C, ATMIN, AMFR, RARS2, TNKS, PPP3CA, PRR14L, SIKE1, REPS1, SPRYD7, TM2D2, GTF2E2, FBXW7, AKT1, DYNLT1, CUL5, MED18, ACTR10, KIAA0753, STK24, EHMT1, BIVM, C1QBP, UTP14C, USP38, NAA35, PHF11, DOP1A, GATA4, RABGAP1, GLRX5, ADPRM, BIRC2, SAP18, RNF4, RNF6, ADD1, NUP214, SEC31A, AGO3, ATXN3, SMIM8, SMAD4, CAPZB, RCBTB2, WAPL, STX17, HP1BP3, VAMP3, PLD2, DCTN6, ERICH1, LARP1B, SCOC, GLYR1, ZNF317, ANTXR2, NRDC, DCTD, CNEP1R1, CHTF8, PIGK, TMEM181, NUP58, GBF1, DCAF12, TTI2, SPCS3, ANKRD13C, MARCHF5, HMBOX1, UCHL3, PSEN1, ZC3H14, G3BP2, PARN, LONRF1, BRD7, WRAP73, SNIP1, PSIP1, DNAJA3, YWHAE, WASF1, ELP3, SRRM1, MTMR9, CENPC, SENP3, CAB39L, TNFRSF10B, UBE2G2, ERMARD, ASAH1, ACOT2, LYRM2, CHD9, ELF2, KLHL8, USP45, N4BP1, PRPSAP2, PRKDC, ZDHHC6, USO1, SMU1, ABHD18, ITM2B, SGMS2, EIF4G3, PRDM2, GTF2F2, XPO7, CAMTA2, MAEA, ZNF500, KAT6A, PSMC6, ABRAXAS2, XPO4, ALG2, PCM1, PPP6C, CISD2, BIN3, HSBP1, GID4, ARHGAP17, FBXO8, DFFA, KIAA2013, FAM76A, TEX10, RIC1, SZRD1, BRF2, COG4, ATXN10, ZBTB44, COPS3, FANCC, PPP3CC, CDK19, VPS13D, TUBGCP2, SLC30A7, INVS, KDM4C, PITHD1, KLHL9, PDLIM5, DHRS12, MFN2, LETM1, COX18, NOAZFP, PNRC2, CASP9, AKAP11, DHRS7B, CNOT1, VCPKMT, RAB33B, SCAF8, NAF1, CLCN3, SMAP1, CTC1, PITPNM3, PPP2CB, METTL14, MPHOSPH8, PDS5B, MGRN1, AP3M1, CTSO, METTL16, POLDIP3, ARCN1, UTP3, MRPS31, CTSB, GTF3C1, AFF1, FKBP15, UBAC2, VPS35, PPP2R2A, NAA30, HMGB1, GC, DYRK1A, CLU, FOXO1, SUGT1, MAP3K7, DHX38, FHIP2B, NEK9, ANKFY1, MAP2K4, DCAF10, MKNK1, QKI, KIF1B, AGPAT3, BCAR1, ARF6, CCNK, SDHB, WDFY3, PEF1, ALKBH1, FAM204A, PITPNA, TMCO4, AK2, CEP57L1, CYB5B, UBA6, MAP3K4, DDHD2, ASH2L, MGAT2, MED9, PPP2R5C, GATB, DR1, AKIRIN1, CACUL1, KLHL36, RCOR1, COQ6, TDRD3, EIF5A, TSC2, USP24, INIP, COG7, CRK, KBTBD6, NHLRC3, ABHD17B, USP1, CFI, UBE2J1, MCMBP, BMP2K, ACSF3, COG3, GAPVD1, CCNI, NUMB, COX10, SARAF, FBXW2, TMEM11, TTC19, CLCN6, AHCYL1, WWOX, DPH1, BRWD1, VWA8, IRF2, SLC10A7, TVP23B, ZNF384

Column: Table_1.xlsx-LUAD_mut-Gene
Genes (648): UNC13C, KPRP, NLGN4X, UGT2B10, NLRP5, PXDN, APOB, TENM3, SLC39A12, NRXN3, PDZRN3, MACF1, SYNE1, ADGRL2, CACNA1C, COL4A5, ASPM, AMER3, SPHKAP, GRIN2B, SI, ADAMTS5, LAMA1, DCHS2, DISP3, DIDO1, INSRR, ATP2B2, PCDHA2, NAV3, POLE, CCDC178, NRG3, MYH4, MYO16, FLG, PLXNA4, PLCL1, CHRNA4, MCF2, MYH1, FLT1, DCHS1, OR2L3, MET, PCDHB3, RTL3, REG3A, CLCN1, PRUNE2, UBR5, PTPRD, ABCB5, ALPK2, UBR4, NETO1, COL11A1, COL5A2, CSMD1, SORCS1, ROBO2, SLIT3, SEZ6L, SCN1A, VPS13B, NLRP14, NLRP12, KCNH7, PKHD1, SMARCA4, LAMB4, PCDHB8, PTPRN2, CACNA2D1, KCNT2, GLI3, GABRG2, SOX5, DLGAP2, MROH2B, KCNU1, LRP2, TRPM6, TEX11, HCN1, RGPD4, CSMD3, MYH3, FLNC, MYO18B, IRS4, NOVA1, RAPGEF2, F5, UNC5D, COL22A1, PCDHB10, TENM1, OR4M2, OR5L1, PRKDC, KIAA1549L, MYH6, RICTOR, KDR, MUC17, ATRX, CTTNBP2, FRAS1, KCNQ2, SLITRK2, CCNB3, GABRA2, OR4A15, SCN11A, COL7A1, STAB2, SPAG17, FLG2, HECTD4, DNAH10, ADAMTS1, GBA3, TECTA, LTBP1, ITPR2, BRAF, ARID2, EXPH5, ITGAX, PLEC, DOCK2, PAK5, RANBP2, ZEB1, CDH9, GARIN3, SHROOM3, CFH, TRPM1, CUBN, NF1, TENM2, MED12L, ANK3, KLHL4, CHL1, LRRC7, PCDHA12, SCN10A, FAT2, CHD8, MTMR8, ERBB4, EPHA3, DSCAM, DNAH7, HGF, KCNB2, BCORL1, LAMC3, FRY, ZFPM2, ZIC4, GRID1, SRCAP, INHBA, ZNF676, OR4C16, CENPF, ZIC1, CYP11B2, KCNA4, OR4C15, ZSCAN1, THSD7A, COL19A1, RIF1, RYR3, MKI67, TEP1, SYNE2, STXBP5L, MYT1L, SETD2, LYST, DOCK4, LRP1, CDH12, ASTN1, TNR, SLC8A1, COL4A6, PKD1L1, MAP2, DYSF, ZNF804B, TNN, SPEF2, CTNND2, ATRNL1, NLRP3, PGK2, GTF3C1, CDH8, SLITRK3, PLPPR4, TRIM51, ANKRD30A, BCLAF1, FAT3, PCDH17, NFASC, LRFN5, RIMS2, SALL1, COL3A1, LAMB1, PREX1, ZNF536, KCNH5, NID1, DSCAML1, AFF2, PCK1, BRINP2, BRWD3, MXRA5, SHPRH, DGKI, FAM171B, SLITRK4, KALRN, LPA, KMT2C, SDK1, LRRIQ1, FSCB, NLRP13, AHNAK, FRMPD1, CACNA1E, POLR3B, ST6GAL2, ADAMTS2, RBP3, DCAF12L2, BRINP3, HSPG2, ZNF99, ZNF831, TEX15, NBEA, ASH1L, PCNT, SLIT2, FAM47A, ATP10D, SAMD9L, NOTCH4, IL1RAPL1, KIF2B, SNTG1, COL14A1, ABCB1, TLR4, ITGAD, ZNF98, ABCA13, AKAP6, HMCN1, FMN2, ERICH3, ADAMTS20, MED12, KIAA1755, ANK2, L1CAM, SLITRK1, FAT1, FAM47B, USP29, LRRTM4, OR4C46, PPP1R3A, POM121L12, PCDH10, ALMS1, SEMA5A, RBM19, HEPH, FAT4, PCDHA5, LILRB2, UBA6, SIPA1L2, POTEG, MUC5B, DMD, LGR5, NRXN1, GPRC6A, TYR, VWF, ALK, MYH11, NCAN, CDH23, WDFY3, USH2A, ADCY8, DST, ACAN, ZNF208, DTNA, ZEB2, TMPRSS15, NELL1, FRYL, GRM5, OR2T4, AKAP9, GRIN3A, HYDIN, ZFYVE26, SPATA31D1, RP1, PIK3CA, GRM8, KCNJ3, UTRN, PRDM9, PKHD1L1, DMXL1, NBPF10, FBN2, TG, GALNT17, POLQ, DNAH3, SORL1, MAGEC1, NLGN1, KLHL1, F8, MYH13, SACS, ADGRG4, OR4Q3, CCKBR, KANK4, OR5AS1, ZNF91, SLITRK5, MYH7, SAGE1, PCDHB4, KCNK2, ATP8A2, TRPC4, PCDHA10, CSMD2, FAM47C, LRRC4C, LRRC66, SLC8A3, CDHR2, BLTP1, ZNF423, CRB1, PDGFRA, NUP188, HIVEP3, MUC7, NALCN, NES, OR5L2, SPTA1, MUC16, INSC, RP1L1, ARID1A, KCNH1, KIF21B, AGBL1, NLRP4, ABCA10, VCAN, FSTL5, NRCAM, THBS2, SGIP1, ASTN2, PCDHGA1, HUWE1, TMEM132B, GPR158, DCC, EPHA5, F13A1, BOD1L1, PSG8, RBFOX1, EYS, SETBP1, LAMA2, COL5A1, OTOF, GRM1, HERC2, KCNH8, FHOD3, NBPF1, ADCY2, EPB41L3, PCDH18, FREM2, PDE10A, ZSWIM2, DYNC1H1, ZNF479, PTPRB, RYR1, BIRC6, XYLT1, SCN2A, TENM4, OR2L13, COL25A1, PCDH11X, IGDCC4, AMER1, OR2T12, CLCA4, CNTNAP2, NID2, RAG1, CD1E, GABRA4, LAMA3, PLCB1, ANKRD30B, TRIML1, CDH2, MYOM2, MTOR, SVEP1, SCN3A, OR5F1, CTNNA2, MYH2, MUC2, TSHZ3, RELN, OR2T3, TP53, TPTE, CD5L, LRP1B, PCDHB7, ADGRV1, OR4A16, CPED1, OR8H3, THSD7B, TMEM132D, COL6A6, PCDHB6, NTRK3, GRIN2A, PCDHA6, VPS13C, FAM171A1, NLRP7, ADAMTSL3, ASXL3, DCAF4L2, TIAM1, TCHH, EPHB6, ABCC11, DMBT1, TACC2, OR2G2, PCDH15, MYH8, ADAM19, VPS13D, ITGAM, ARPP21, KMT2D, DGKB, ITIH6, CARD11, KRAS, C7, CPS1, RYR2, ZNF804A, OBSCN, ITGA8, NDST4, TRRAP, MGA, CACNA1B, MYO3A, TTN, MMP16, OR52R1, ZNF716, HRNR, PXDNL, ACTN2, ZNF521, ATM, SORCS3, OR2L8, TPR, LCT, ZDBF2, FCRL5, BMS1, NCKAP5, USP34, PRSS1, ADGRB3, MUC4, MYO7B, DNAH11, CDH18, PCDHGA4, COL12A1, CHD7, TNRC6A, MYPN, OR4A5, RBM10, CNTNAP5, ZAN, TMTC1, PTPRZ1, OVCH1, ATP1A4, EPHB1, DNAH9, PROS1, PAPPA2, OR5J2, SEMA6D, ADGRL4, OR10Z1, MTREX, TAF1L, SEMA3D, CTCFL, CNTN4, SLITRK6, FSHR, TNXB, NEXMIF, ZBBX, NEB, PTPRT, CNTNAP4, OR5D14, CMYA5, FAM135B, ARAP2, ITGAL, TSHZ2, STK11, TLL1, ANK1, IGSF1, OR4C6, PEG3, PCDHGA3, SPEG, VAV3, TRPS1, NBAS, EPHA6, PDILT, BMPER, EGFR, ATP10B, ABCA12, XIRP2, SLC6A15, CD163, OR2W3, CDH6, ADAMTS12, KIF4B, PRDM14, OR2G3, AHNAK2, SPATA31A6, NLRP8, ADAMTS18, CDH7, COL6A3, NCKAP1L, TRHDE, HECW1, ADAMTS16, PCDHGA2, PCDHB12, PDE4DIP, KEAP1, NPAP1, MGAM, MYCBP2, TRPA1, CRACD, DNAH8, CRISPLD1, ZNF318, FER1L6, SDK2, UNC79, OR2M2, CDH10, PTPRC, PCLO, ZFHX4, SAMD9, CELSR3, ITIH5, COL15A1, ADGRL3, OR2M5, MARCO, OTOA, CNTN5, PDHA2, FYB1, CNTN3, DNAH5, ZP4, GABRG1, CHD6, FBXL7, OR8J3, CROT, FCGBP, PCDHA7, POSTN

Column: Table_1.xlsx-LUAD_amp-Gene
Genes (382): FOXK2, SCYL3, ODR4, MRGBP, NSD3, COG5, FNTA, TMEM106B, NUP155, YWHAZ, GET4, ARFGEF1, TATDN1, ESRP1, NSL1, METTL13, KAT6A, LSM5, APH1A, VPS45, NCSTN, TENT4A, ZNF706, HERPUD2, UBE2D4, HGH1, TARS2, KRTCAP2, TMEM68, GOLGA7, RIDA, ASH2L, LYPLA1, EXOSC4, CYRIB, DAP3, MPZL1, ZNF565, RAE1, TMCO1, RRS1, LSM1, PSEN2, WASHC5, DCAF13, UBE2V2, STAU2, SUB1, RCOR3, ICE1, TFB2M, SRP68, RPS6KB1, ACBD6, MTERF3, PPIA, INTS7, BPNT2, ZC3H3, NVL, NPLOC4, MRPL15, AP4S1, POLB, AZIN1, MTFR1, RNF139, C1orf56, MPLKIP, DDX59, MRPS14, RAB2A, PTDSS1, SRP9, OTULIN, DDX27, YAE1, PEX2, RAD21, RBM42, HDGF, CCM2, PMF1, SLC50A1, ARMC1, BPNT1, RO60, SINHCAF, ZDHHC4, C1orf226, RALGAPA1, SRP54, LYSMD1, NOL11, TIMM17A, PIGM, GOLT1B, MSTO1, RPL30, NELFCD, ERLIN2, ATP6V1H, LSM14B, CRTC2, RBAK, TAX1BP1, CCZ1, EIF3B, EIF2AK1, HUS1, UBE2W, DPM1, H2AZ2, BRIX1, CDC73, TYW2, RBM34, RAB3IP, TOP1MT, MATCAP2, GORAB, G2E3, FASTKD3, INTS8, PUF60, POGK, UCHL5, RABIF, NUP85, TMEM9, TSFM, LTAP1, RRP15, MRPL9, NSUN2, ZBTB41, RPS6KC1, C8orf76, NFYA, COPA, GPAT4, INTS13, FBXO28, CHMP4C, ARF1, STX6, PIGC, DDHD2, VDAC3, TAF2, RBBP5, PTK2, ZFP64, RTF2, FLAD1, RIMOC1, UQCRB, CCDC91, CHCHD7, PSPH, MARCHF6, MIPOL1, EFNA4, DNAAF5, FIGNL1, TCEA1, FAM220A, POP4, ELOC, KDM5B, NUDCD3, PURB, PYGO2, COG2, PSMG3, CBX3, ADSS2, MRPL32, NDUFB9, MRPS17, MALSU1, TRIM11, HIBADH, GGCT, WDR70, MRPS30, STK3, CHCHD2, MTDH, UBR5, ZC3H11A, TBCE, RNPEP, POLR1F, PSMA6, TMEM70, ZBTB35, CCT3, HAX1, CMAS, NUP133, BRF2, ADIPOR1, E2F5, MRPS28, MRPL13, RPA3, CLPTM1L, SEC61G, PYCR2, RUSC1, GID8, CSTF1, INTS15, TARS1, C2CD5, CD46, TERF1, GRHL2, GGPS1, EMC2, ACBD3, YTHDF1, GEMIN2, SPRTN, MIA3, ATP6V1C1, MED30, NSMCE2, RAB3GAP2, YARS2, C5orf22, TAF5L, B4GALT3, ANGEL2, EAPP, CYC1, TMEM267, SDE2, BAZ1A, YKT6, CERS2, CPNE3, FGFR1OP2, TM2D2, TAF4, NNT, RIT1, EIF3H, SMG7, MTG2, EPRS1, LAPTM4B, IARS2, ISG20L2, ETNK1, UTP25, ARHGAP5, IPO9, PSMD12, YTHDF3, ILF2, ENY2, CCT5, SMG8, KLHL12, VPS41, FAM91A1, NADK2, PSMA2, STRN3, TTC13, NUBPL, H3-3A, UBE2O, MRM2, CDK13, FH, MED10, GPATCH2, TPD52, RNF187, UBE2Q1, B3GALNT2, VAPB, MRPS35, MRPL36, NUDCD1, ENSA, SF3B4, CHLSN, TIPRL, PABPC1, TSEN54, DUS4L, NUCKS1, AP3M2, CHRAC1, ATPSCKMT, COPS5, OSBPL2, COP1, PRORP, YOD1, PI4KB, KRAS, NUP42, KLHL7, USF2, MRPS7, PARP1, POLD2, GNAS, TUFT1, COX6C, MAF1, POLR2K, PYCR3, ZNF622, COA1, TADA1, DERL1, RPRD2, WDR26, NAXE, SCFD1, TGS1, SSR2, TDRKH, NUP107, ZBTB10, AMZ2, TMEM65, SNX6, LMBRD2, ZNF12, DROSHA, PAIP1, RAB25, DUSP12, RAB22A, DNM1L, SCAMP3, PFDN2, GPAA1, SETDB1, SDHC, MAD1L1, SPIDR, RP9, ZFAND1, MRPS24, RBIS, OTUD6B, CCT6A, MRPL24, GOLPH3, VIRMA, CLK2, BRMS1L, MRPS21, WIPI2, PEX19, RNF170, CHTOP, NTAQ1, SNAP47, CSNK1D, PHF20L1, DEDD, MIOS, NDUFAF6, DDX56, METTL23, RB1CC1, URI1, UTP23, BRAT1, C1GALT1, CNOT2, DAP, AHCTF1

Column: Table_1.xlsx-LUAD_del-Gene
Genes (164): FIG4, FAM120B, LEPROTL1, RABEP1, INTS9, DENND4C, CDPF1, POFUT3, ZSWIM7, MTMR9, PREP, NEIL2, MED23, SMAP1, PPP2R2A, ERLIN2, XPO7, SPAG7, PRPSAP2, MIPEP, AFG1L, VPS4B, AKIRIN2, KDSR, HSF2, REPS1, DCAF10, CLN8, ELP2, RPRD1A, SCAF8, TTI2, METTL16, C6orf120, ASH2L, ZSCAN30, MICU2, EPG5, RIC1, STX7, PIAS2, NDEL1, SMAD4, TRMT10B, ATXN10, ATG5, POLI, MCPH1, RWDD1, DCTN6, TM2D2, SARAF, DOP1A, CDC37L1, ATPAF2, ELAC2, SEC63, ZCCHC2, PARP4, ZBTB5, COX10, USP25, LYRM2, NT5DC1, PUM3, GINM1, TIMM21, PPP3CC, LONRF1, FBXL12, ANKFY1, PEX3, LTV1, SENP6, ZNF317, PDSS2, ZNF24, ALKBH5, TMEM242, RNF167, MED9, MTMR10, CHMP7, CDC40, RELCH, CCDC25, INPP5K, DRG2, RANBP6, KDM4C, ARK2N, HBS1L, DMTN, FDFT1, ZBTB24, DYM, KCTD9, GPS2, TRAPPC8, QRSL1, UHRF2, RANBP3, SNX14, FOCAD, MTAP, CXXC1, SERAC1, TNKS, ATP9B, CAAP1, UBE3A, DPH1, SNAPC3, FXR2, TNFRSF10B, INTS10, PLAA, CTNS, MBD2, PAFAH1B1, BIN3, WTAP, GTF2F1, TXNL1, C8orf58, ERICH1, PCMT1, FHIP2B, MAP3K7, BRD10, NARS1, PPP2CB, HDHD2, PIK3C3, KLHL9, ERMARD, CNOT7, TBPL1, ATP5F1A, DDHD2, ELP3, KIF13B, C18orf21, PSIP1, INO80C, BRF2, ZUP1, MAP2K4, ASAH1, WDR7, WRN, MALT1, SMYD4, MAP1S, SAP18, IFT74, ENTPD4, CTDNEP1, TMX3, ZNF397, MTUS1, R3HCC1, TBC1D22A, RCL1
